Paper: PMC12520370
Source: Rummagene, which extracts columns of genes from supplementary tables. Genes are given as human symbols even where the study used another organism, and not in the table's order.

Column: pone.0333690.s003.docx-0-ASXL1
Genes (7): ASXL2 BCOR BCORL1 BIRC3 BRAF CALR CBL

Column: pone.0333690.s003.docx-0-CEBPA
Genes (7): CSF3R CSMD1 DNMT3A ETNK1 ETV6 EZH2 FBXW7

Column: pone.0333690.s003.docx-0-FLT3
Genes (8): GATA2 IDH1 IDH2 IL7R JAK1 JAK2 JAK3 KRAS

Column: pone.0333690.s003.docx-0-MPL
Genes (7): NOTCH1 NPM1 NRAS PAX5 PDGFRA PDGFRB PHF6

Column: pone.0333690.s003.docx-0-PIGA
Genes (8): PTEN PTPN11 RUNX1 SETBP1 SETD2 SF3B1 SH2B3 SRSF2

Column: pone.0333690.s003.docx-0-STAG2
Genes (5): TET2 TP53 U2AF1 WT1 ZRSR2
